Source: Rummagene, which extracts columns of genes from supplementary tables. Genes are given as human symbols even where the study used another organism, and not in the table's order.

Genes (196): ABCC1 ACSF2 ACSL3 ACSL4 ACVR1B AGPAT3 AIFM2 AKR1C1 AKR1C2 AKR1C3 ALB ALOX12 ALOX12B ALOX15 ALOX15B ALOX5 ALOXE3 ANGPTL7 ANO6 ARRDC3 ASNS ATF3 ATF4 ATG5 ATG7 ATM ATP5MC3 ATP6V1G2 AURKA BAP1 BECN1 BMAL1 BNIP3 BRD4 CA9 CAPG CAV1 CBS CD44 CDKN1A CDKN2A CDO1 CEBPG CHAC1 CHMP5 CHMP6 CISD1 CISD2 CS CYBB DDIT3 DDIT4 DNAJB6 DPP4 DRD4 DRD5 DUOX1 DUOX2 DUSP1 EGFR EGLN2 EIF2AK4 EIF2S1 ELAVL1 EMC2 FADS2 FBXW7 FH FTH1 FTL G6PD GABPB1 GCH1 GDF15 GOT1 GPT2 GPX2 GPX4 HBA1 HELLS HERPUD1 HIC1 HIF1A HMGB1 HMOX1 HNF4A HRAS HSD17B11 HSF1 HSPA5 HSPB1 IDH1 IFNG IREB2 ISCU JDP2 JUN KEAP1 KLHL24 KRAS LAMP2 LONP1 LPCAT3 LURAP1L MAFG MAP3K5 MAPK1 MAPK14 MAPK3 MIOX MT1G MT3 MTDH MUC1 MYB NCF2 NCOA4 NF2 NFE2L2 NFS1 NGB NNMT NOS2 NOX1 NOX4 NOX5 NQO1 NRAS OTUB1 OXSR1 PANX1 PCK2 PEBP1 PGD PHKG2 PLIN2 PLIN4 PML PRDX1 PRDX6 PRKAA1 PRKAA2 PROM2 PSAT1 PTGS2 RB1 RGS4 RIPK1 RPL8 RRM2 SAT1 SCD SELENOS SESN2 SETD1B SLC1A4 SLC1A5 SLC2A1 SLC2A12 SLC2A14 SLC2A3 SLC2A6 SLC2A8 SLC3A2 SLC40A1 SLC7A11 SLC7A5 SOCS1 SQSTM1 SRC SRXN1 STAT3 STMN1 TF TFRC TGFBR1 TMBIM4 TNFAIP3 TP53 TP63 TRIB3 TSC22D3 TUBE1 TXNIP TXNRD1 UBC VDAC2 VEGFA VIRMA VLDLR YWHAE YY1AP1 ZEB1 ZFP36 ZFP69B ZNF419
Column: peerj-09-11745-s002.docx-0-Genes_name
Caption: 200 FRGs were eventually matched in the TCGA and GEO cohorts for subsequent analysis (**Table S2**)  200 ferroptosis-related genes in this study  Click here for additional data file

Paper: PMC8286063
